Source: Rummagene, which extracts columns of genes from supplementary tables. Genes are given as human symbols even where the study used another organism, and not in the table's order.

Genes (57): FSHR FOSL1 FPR3 FOXRED2 FMNL2 IZUMO1R FSCB FOLR2 FOLR1 FMO4 FPR2 FLRT2 FSCN3 FPGT FLYWCH1 FLNA FLRT3 FN3KRP FRS3 FRG1 FMO2 FNDC5 FNBP1L FRMD6 FRMD4A FRK FLOT2 FRS2 FNDC3A FNDC3B FOSL2 FRY FST FOXRED1 FRMD8 FMOD FOLH1 FN3K FNBP4 FSIP1 FRMPD1 FPR1 FLT4 FLOT1 FNTB FLT3 FNDC4 FSCN1 FLVCR2 NCS1 FLNB FRAS1 FRMD1 FPGS FMNL1 FMO5 FNIP1
Column: 813067.f1.pdf-55-FLJ32214

Genes (65): G6PC3 GABRB3 FZD9 FXYD5 FTCD GABRA3 G0S2 G6PD FURIN FTO FZD10 GAB3 FUT5 GAA GADD45B FSTL5 GADD45A FUT9 FZR1 FUT2 FTHL17 FUNDC1 FZD6 FXYD1 G6PC1 FUT8 GAL FTSJ1 GABRR1 GABARAPL2 FYN FXR2 FZD5 FUZ FZD7 GABRP GABRA5 FYTTD1 GABRE FUT3 FUT4 FYB1 SRSF10 FXYD3 FZD3 GABRD FXN FTMT GABRB1 GABRR3 GAD1 FZD4 FXYD6 FYCO1 FUCA2 CMTR1 GABRG1 GABRG2 FZD8 GABBR2 GABARAP GAGE4 FXYD7 FTL GAK
Column: 813067.f1.pdf-56-FSTL3

Genes (70): GBP6 GALE GAS7 GAS2L3 GCLC GCHFR GALK1 GANAB GATA3 GALNT4 GALNT10 CHST15 GBP7 GAN GCM2 GAS2 RALGAPA1 GAS6 GBE1 GBP4 GBGT1 GATAD1 GATC GAPDH GBP3 GCDH GBA2 GATA4 GATA5 GCNT4 NIPSNAP2 MLST8 GCNT3 GBP2 GCG GAST GAPT GCH1 GATM GALNT18 GALC DRC4 GALNT11 GALNT7 GALNTL5 GALNT16 GAL3ST4 GCC2 GC GATA6 GALNT6 GATAD2B GATAD2A GALR3 GBP1 GAPDHS GALNT8 GALNT1 GALR1 GCK GALM GATA2 GAS2L1 GAS1 GALNS GALNT12 GCGR GAMT GCNT1 GBP5
Column: 813067.f1.pdf-57-GAL3ST3

Genes (71): GIPC3 GJC2 GDF3 GDF9 GFAP GIP GJD3 GJB1 GDAP2 GDI2 GGTA1 GGPS1 GFM2 GCOM1 GIMAP7 SLX1A GIT1 GJB2 GGNBP2 GFM1 GHDC GIPC1 GJA3 GDF1 GGH GIN1 GGA1 GJA4 GGA2 GGT5 GIMAP2 GIMAP6 GJA9 GIGYF1 GIMAP8 GJB7 GJA5 GGT6 GDE1 GDPD3 GEMIN5 GDAP1L1 GFI1 GHRL GDNF GJC3 GHITM GIMAP1 GFRA4 GCSH GFOD2 GHSR GFRA3 GJB6 GDF15 GDPD5 GFRA1 GJC1 GDA GDAP1 GGN GJA8 GGT1 GEMIN4 GJB5 GJA1 GH2 GIMAP4 ARHGEF25 GIGYF2 GGCX
Column: 813067.f1.pdf-58-GCNT7

Genes (68): GLIS2 GNG12 GMIP GLRA3 GMPPB GMFB COLGALT1 GNAI1 GNB2 GLRX2 GNA12 NOP53 GK5 GNA11 GLIS3 GML GLIPR1 GNB1 GNAS GLT6D1 GLCCI1 GKAP1 GNAL GLI4 GLB1L GNA14 GLUD2 GLYATL2 GLIPR1L1 GKN2 GLI2 GLB1 GNE GNB1L GLS2 BICRA GNG13 COLGALT2 GNAZ GNB4 GLI3 GLTP GNAI2 GMCL1 GNA15 GMFG GLOD4 GLUD1 GMPPA GLYATL1 GLRB CPTP GLYCTK GNA13 GLP1R GNB5 GNG11 GLE1 GNAI3 GLMN GLCE GM2A GLIPR2 GLT8D1 GMDS GLRX3 GLRA1 GNB3
Column: 813067.f1.pdf-59-GK

Genes (64): GOLGA1 GOLGA4 GOLM1 GNPDA2 GPN3 GPNMB GOT1 GPBAR1 GOLGA3 GNS GPN1 GPATCH2 GPBP1 GPHA2 GOSR2 GOLT1A GNL3L GOLGA5 GNRH2 GP9 GPC1 GPAA1 GOSR1 GOLGA8A GP1BA GPN2 GOLGB1 GON4L GPLD1 GPHB5 GNG7 GPI GPC4 GNPTG GPC3 GNLY GNMT GOLPH3 GNL1 GPATCH1 GNPDA1 GPATCH3 GPD1L GNG8 GPC5 SYBU GOLGA7 GPD2 GOPC GORASP2 GP6 GPKOW GPC6 GPD1 GP2 GOLPH3L GNG3 GNL2 GNRH1 GOLT1B GPM6B GPIHBP1 GOLIM4 GNGT2
Column: 813067.f1.pdf-60-GNG2

Genes (72): GPR153 GPR32 ADGRA1 GPR162 WLS GPR20 ADGRG1 SLC52A2 GPR85 ADGRV1 GPR84 GPR137 GPR173 GPR26 ADGRA2 GPR151 GPR61 HCAR3 GPRASP2 GPR75 ADGRD1 GPR160 GPS1 GPR180 GPR146 ADGRG3 ADGRG6 GPS2 GPR68 GPRC5B GPR171 GPR27 GPR34 GPR135 GPR161 GPR18 GPR108 GPSM3 PTGDR2 GPRASP1 SLC52A1 TPRA1 ADGRF5 ADGRG4 GPR6 GPRC5C GPR139 ADGRF1 GPR78 GPR15 GPR4 ADGRG5 ADGRA3 GPR35 GPR52 ADGRG2 GPR62 GPSM1 HCAR1 GPR157 GPR55 GPR83 GPR107 GPR88 GPR183 GPR141 GPRIN2 GPR119 GPRC6A GPR156 GPR137C GPR65
Column: 813067.f1.pdf-61-GPR107

Genes (65): GSDMB GRB14 GSTA3 GRB7 GPX3 GSN GSTA2 GSC GSTCD GSDMC GRIN2C GRN GRPR GRINA GSDMD GSK3A GRAMD4 GRAMD1A GRSF1 GSTA5 GRK5 FAM110D GRK4 GSPT1 GRIA3 GSS GRID1 GRK6 GSTK1 GRB10 GSPT2 GRM4 GSDMA GRK7 GRAMD1B GRIN1 GRK1 GRB2 GRPEL1 GPX4 GRIN3A GRIK5 GRAMD1C GSC2 GREM1 TAMALIN GPT2 GRPEL2 GSG1 GSTM2 GSTM1 GPX1 GRHPR GREB1 GRAP2 GPX7 GRHL1 GRIA1 GSTA1 ARHGAP35 GREM2 GRIN2D GRM2 GRAP GRP
Column: 813067.f1.pdf-62-GPSN2

Genes (69): HARS1 HAT1 H1-10 HAL GSTP1 GYG1 GZMM H2AZ2 GTF2F2 GUCY2C HADHB HAPLN1 GUCY2F HADHA HADH GSX2 LARGE2 MTG2 GSTM5 GTF2IRD2 GZMK HAO2 GTPBP4 GZMA GUK1 HAAO QTMAN HAS2 GYPE HACL1 GTSE1 GTF2IRD1 GTPBP8 GUCY2D GZMB MACROH2A1 HAPLN2 GSTO2 GZMH GUF1 GUSB GUCA2B H2AB1 HACE1 GTF3C3 HARBI1 HABP4 HAND2 H1-8 H3-3A H2AX HAS3 GSTZ1 H3-3B HAGH GTPBP1 HAPLN3 HAO1 GUCY1A2 H2AZ1 HAGHL GTSF1 GYPC GUCY1A1 HARS2 GTPBP6 HAVCR1 GSTT2 GZF1
Column: 813067.f1.pdf-63-GSTM3

Genes (65): HDHD2 HBA1 HEPH HBG1 HECW2 HELQ HERPUD1 HDAC2 HESX1 HEMGN HBA2 HDGFL3 HCN2 HCRT HEMK1 HDAC8 HAX1 HDDC3 HES6 HERC3 HCCS HDAC6 HCN4 HCN3 HCFC2 HCFC1R1 HBE1 HES7 HCST HES1 HBS1L HECTD2 HEATR1 HERPUD2 HDHD3 HEATR6 HDAC11 HDAC5 HBQ1 HDAC7 HBB HDAC4 HECA HECTD3 HCLS1 HERC2 HDAC3 HDGF HEBP1 HBM HCRTR1 HDX HEXD HBD HDLBP HDGFL1 HES4 HBZ HCK HEBP2 HEG1 HERC4 HECTD1 LAMTOR5 HERC1
Column: 813067.f1.pdf-64-HAVCR2

Genes (64): HIC1 H2BC17 HGSNAT SLC71A2 H3C8 H4C1 H2AC12 HIPK1 PPIP5K2 H2BC9 HIRIP3 H1-5 PPIP5K1 H2AC7 HFE H1-6 H1-1 HHLA1 HAUS8 HIGD2A H1-3 HGFAC H2BC11 SLC71A1 HIP1 H2AC6 H2BC5 HEY1 H2AC15 H2AC16 HIPK3 H4C2 HEYL HINT2 H3C1 H2BC1 HIGD1A H2BC13 HHAT HHIP HHLA2 HIF1AN HILPDA H4C8 HIF3A H3C12 HGS H4C9 H2BC3 H2AC11 H4C13 HEXIM2 H2AC8 H3C2 HGD H2BC14 H3C6 HJV H2BC15 HEY2 HIPK2 H3C4 H3C3 HGF
Column: 813067.f1.pdf-65-HEXIM1

Genes (65): HLA-F HNRNPK HLA-DPB1 HMBOX1 HMGCS2 HNRNPL HLA-DMA H2BC26 HMGCR HMGB4 HNRNPDL HLA-DOB ARHGAP45 HLA-C HLA-G JPT1 HLA-DRB5 HLA-E HMGCS1 HMCN1 HLCS HMHB1 H4C16 HLA-DQA1 HLA-DRA HM13 HKDC1 HMGB3 HNRNPR HLA-DQB2 HIVEP1 HK1 HLA-DMB HNRNPA3 HMGA1 HMGN4 HIVEP2 HNRNPLL HLA-A H3C13 HLX HNRNPH2 HNF4G HLA-DRB4 HMX1 HLA-B HMGA2 HMCN2 HLF HLA-DRB3 HLA-DQB1 HMGXB4 HMOX1 HNRNPH3 HLA-DPA1 HLA-DRB1 H3-4 HMGB2 HNF4A H2AC21 HNRNPAB HLA-DOA HJURP HNF1A HMOX2
Column: 813067.f1.pdf-66-HIST2H2AA4

Genes (69): HPCA HSPA13 HSPA1A LGALSL HSBP1 IFT25 HSH2D HSD11B1 HSD17B11 HSD3B7 HSD11B1L HPGD HSPA12B HSPA14 HS6ST2 HSPB9 HSF2BP HRH3 HORMAD2 HSPB6 HOOK1 HSPB7 HPX HSP90AB1 HSDL2 HSPA2 HS3ST1 HS1BP3 HS3ST5 HRAS HPCAL1 HOMER3 HSPA5 HRK HSDL1 HS6ST3 PLAAT5 HPS3 HTATIP2 HSPA9 HSPA6 HSD17B14 HSD17B7 HOOK3 HSPB1 HS3ST3A1 HOMER2 HSPBAP1 HSD17B8 HSD17B1 HRCT1 HOOK2 HS3ST2 HOPX HPDL HSPBP1 HPS1 HPN PLAAT2 PLAAT1 HORMAD1 HRC HPSE HSPA8 HR HSPB8 HSD17B2 HSD17B4 HTATSF1
Column: 813067.f1.pdf-67-HOMER1

Genes (69): IER3IP1 IER3 HVCN1 ICOSLG IFI27L1 IFI27 ICAM5 HTR2B IFI16 HTR7 HTR2C IDO1 HYLS1 HUS1 IFT52 ICA1 ICOS IFITM5 IAPP IFNAR2 ICA1L IFNA16 ICAM2 ID3 IBTK IDH3B HTT IER5 ICAM1 IFNA1 IFT74 HTRA4 HTR1A IFNGR2 IFNG IDH1 IARS2 IFT122 ICAM3 ID1 IFRD1 IAH1 HTRA1 IGF1 LMNTD1 IFI30 IFI35 HYPK IFNA2 HYDIN HYOU1 IFT81 IDH3A IDH3G HYAL2 IFITM3 HTRA2 HYAL4 HTR1E HTR6 IDH2 IGBP1 IDS IFNGR1 ID4 IFT140 HUS1B IFT88 MRPL58
Column: 813067.f1.pdf-68-HTN3

Genes (62): IGLON5 IGLL1 IL16 IL11 IGF2R IGFBP5 IL17RE IL1RAPL1 IL36B IL17C IL36A IL1B IKZF5 IL38 IK IL15RA IL17RC IGFBP2 IL12RB2 IGFALS IL17RB IGF2BP1 IGF2 IL18BP IL15 IGSF1 IGF2BP2 IL10RA IGL IL12A IL17RA IL17B IGSF8 IL18 IKBKB IL17F IKBKE IL13RA1 IL1RAP IGFBPL1 IGSF21 IGFBP1 IGSF3 IL11RA IGSF10 IGF1R IL12RB1 IL13 IGSF6 IKZF1 IL37 IGF2BP3 IL17A IL1R2 IL18RAP IL1R1 IGFBP6 JCHAIN IL10RB IGHMBP2 ELP1 IKBKG
Column: 813067.f1.pdf-69-IGF1R

Genes (68): INHBA INPP5E INO80 BPNT2 IFNL2 IL22 IL2RB IL6R PATJ ING4 INPP4A INS IL22RA1 IL4I1 IL9 INPP5A IL27RA ILK INPP5J ILDR1 ING2 IL34 ING5 IFNL3 INO80E IL9R IL7 IMP3 IMPDH1 IL22RA2 IL2RG IL2RA CXCL8 INCENP HACL2 IFNL1 IL32 INPP5F IL3RA IL24 IL20 IL33 IL4 IL7R INO80D ILF3 ILF2 IL6 INA IMPG2 IMMP1L IMPACT IMPA2 IL6ST INPP4B IL21R IFNLR1 ING1 IL3 IMP4 INHBE INPP5D IMMP2L IL4R INMT IL23A IL26 IL20RA
Column: 813067.f1.pdf-70-IL1RL2

Genes (71): IQCF5 IQGAP2 IRF3 KLHL27 INSL4 INTS12 IRX2 INSL5 IRF7 ISCA1 IQSEC3 IPO7 ITGA11 INSM1 IRF9 IRF6 FAM234A ISG20 INSIG2 IQCK INTS9 IQCE IRAK1 IPO4 ISCU IP6K2 IRF2 DRC10 IRF1 IQGAP1 INSL3 ISL1 ITGA2 IRX1 IPO8 INTS4 IPO13 INSRR IRS2 IRGQ INTS1 ISCA2 IRF5 IPO5 ITGA1 IPMK DRC11 ISOC1 IQCF1 ISY1 IRX3 IRAK4 IQSEC1 ITGA2B IRF8 ISL2 IQCB1 ISOC2 IPO9 ISG20L2 ITGA5 ITFG1 IRF4 DRC9 ISYNA1 IQCC INTS6 INTS2 IPPK IQUB IRS1
Column: 813067.f1.pdf-71-INSIG1

Genes (67): KDM4A KDM4D JMJD7-PLA2G4B ITGAE ITIH2 ITSN2 IWS1 ITGB1BP1 KDM8 KDM4B ITIH4 ITGAM JAM2 ITGAD JAG1 ITGB2 JMJD4 JMJD7 ITPA IVL ITGB1BP2 JOSD1 ZG16 NMRK2 KDM4C ITIH3 IVD ITGAX JUP ITPR1 JTB ITIH5 JAZF1 JOSD2 ITSN1 KDM3B ITGB7 KDM5B JMJD8 ITK JRK JAKMIP2 ITIH1 ITM2C JRKL ITPR2 JAK3 AJUBA ITPRIP ITPKB ITPK1 ITGB1 ITPKA ITLN1 JUND ITGAL ITGA7 JAM3 JAG2 ITGA9 JPH2 ITGAV ITGB8 ITGB5 KDM3A ITGB3BP JAKMIP1
Column: 813067.f1.pdf-72-ITGA6

Genes (68): KCNC4 KCNH1 KCNH2 KCNAB2 KCNJ2 KCNK1 KCNJ3 KCNK15 KCNIP3 KCNJ4 KBTBD8 KCNC3 KATNA1 ANOS1 KCNJ5 KCNJ15 KCNK10 KCNA3 KCNJ11 KANK2 KCNB1 KCNE3 KBTBD6 KCNK18 KBTBD4 KCNJ12 KCNJ1 KARS1 KCNJ6 KLHL41 KCNK16 KCNH7 KCNK17 KCNJ13 KBTBD7 KATNB1 KCNH6 KCND3 KANK1 KCNAB3 KCNG3 KCNG4 KCNH3 KCNE2 KCNB2 KCNA10 KCNE4 KANK3 KCNG2 KCNG1 KBTBD3 KCNH4 KCNAB1 KCNIP2 KAZALD1 KCNK12 KCND1 KAT2A KCNH8 KCNA2 KCNJ16 KAT5 KALRN KBTBD11 KCNK13 KCNA5 KCND2 KCNJ14
Column: 813067.f1.pdf-73-JUP

Genes (67): UFL1 KIAA0513 KHDRBS3 KDELR3 KEAP1 KCNMB3 KERA GARRE1 KCTD12 MARF1 KHDC4 KCTD17 KCNK3 KCTD13 KCNS3 AREL1 KHSRP KCNQ2 KDR ATG14 DELE1 KCNN3 POGLUT3 KCNV1 KIAA0753 KDELR2 ATG13 KCTD9 TMEM94 KIAA0232 KCNK6 KIAA0586 KCTD20 METTL13 CEP104 KHK KCNN4 KCNS2 KCTD19 TECPR2 EMC1 KCTD6 KDELR1 KCNN1 KCTD8 C2CD5 KCTD15 KCNMB1 KCTD5 KCTD1 KCTD10 KCTD3 KCNS1 KCNK5 SZT2 KIAA0040 KCNK7 GSE1 PPP1R26 ECPAS BLTP2 SUSD6 KIAA0319 KCNN2 POGLUT2 AP5Z1 KHDRBS1
Column: 813067.f1.pdf-74-KCNK3

Genes (68): KLHDC1 KIR2DL2 CCDC183 KIFC3 KIF3A KIAA1549 RIC1 KIF19 KIF2C ATOSB KIF13A RELCH KIF15 GPALPP1 KANSL1 KIF4A KIF13B KIF1B KISS1R CIP2A ELAPOR1 KIRREL1 KLC2 GREB1L KIFAP3 KITLG TRAPPC8 KLC3 KIFC2 KIR2DL3 CEP162 KIF16B KIFBP ELAPOR2 MAP10 KIRREL3 KIR3DL1 KIR2DS3 CCAR2 KIFC1 KIF5A CIPC KIF25 CEP44 ATOSA NYNRIN KIF1C KLC1 KIR3DL3 CCDC191 KIAA2013 CCSER2 KLB KIF21B KIF27 KIF9 KIF20A FOCAD SHTN1 KIRREL2 BRD10 BLTP1 KIF24 KIF26B KIF22 KIF3B IQCN MSANTD4
Column: 813067.f1.pdf-75-KIAA0922

Genes (70): KLHL12 KRT17 KLRC2 KLRC4 KPTN KLRG2 KLK10 KLHL22 KLK14 KLHDC9 KLHDC3 PRSS54 KRT18 KLK1 KMO KLHDC7B KLHL2 KLHL35 KRAS KLK15 KLK9 KLHL28 KLHL3 KLHL32 KLK12 KLRD1 KRT15 KPNA2 KPNA5 KLK11 KPNA6 KLRB1 KLK6 KRT23 KLHDC4 PPP1R21 KLHL20 KRIT1 KRT16 KLHL26 KREMEN1 KRT13 KLHL42 KLHL25 KLK5 KPNA1 KREMEN2 KLHL23 KLHL29 KLK2 KNTC1 KLK3 KLHDC8A KLHL1 KLRG1 KLK7 KLHL7 KLHL5 KLK8 KLHL34 KLHL36 KRT222 KLHL24 KRCC1 KPNA4 KLHL9 KRR1 KRT19 KLHDC8B KLHL11
Column: 813067.f1.pdf-76-KLHDC2

Genes (70): LALBA KRTAP8-1 KRT5 KTN1 LAG3 KRT32 KRT35 KRT31 LAIR1 LAMB1 LAMB2 L3MBTL2 KRT76 KRT26 LAMA2 LAD1 AFG1L KRT33A KRTDAP KY KRTAP9-2 KRTAP2-4 LAPTM5 KRTAP3-2 KRT9 KRTCAP2 KRTAP4-2 L1TD1 KRT8 LAMP3 LAPTM4B LAMA5 KRT6B KRTAP5-8 LACTB2 LAMA1 KRT4 LANCL2 LAMC2 KRT33B KRTAP17-1 KRT75 KRTAP5-9 LARGE1 KSR2 KRTAP9-3 LAMP2 LAMB3 L3MBTL1 LARP1B LAMA3 KRT82 LANCL1 KRT36 KRT7 KRT86 KRT81 LAPTM4A KTI12 KRT85 LARP1 KRT37 LAIR2 LAGE3 KYNU LACRT LAMC1 KRT6C POGLUT1 KRT6A
Column: 813067.f1.pdf-77-KRT25

Genes (69): LDOC1 LCE1F LCN9 LDLRAD3 CERS5 LCTL LCE3E CERS4 LCK LEO1 LGALS3BP LAYN LCN2 LGI3 LCE1D LCE5A LARS1 LBH LELP1 LCMT1 LCT LEPROT LEAP2 CNMD LECT2 LAX1 LGALS8 LDHB LCA5L LDHAL6B LBX1 LCAT LETMD1 LCMT2 LDHAL6A LFNG LARP6 LARP7 LCE2B LGALS9 LDHA LATS1 LCN12 P3H3 LENEP LCE2D LCE1C LETM2 LGALS13 LEF1 LCP2 LBX2 LGALS9C P3H2 LBR LCE3C LGALS2 LEPR CERS3 LGI4 LASP1 RTL6 LCE1B LGI2 LCE1A LDHC LEP LGALS1 LGALS4
Column: 813067.f1.pdf-78-LARP5

Genes (68): LIM2 LMAN2L LHPP LGR5 LIME1 LHFPL6 LIG4 LIPE LIMA1 LIAS LILRA4 LIMS2 LILRB3 LIN7A LNX1 LIPC LHB LIN28A LMO3 LIMD2 LLGL1 LIPT1 LILRB2 LIFR LGR6 LMTK3 LNPEP LIPH LMAN2 LIMK2 LILRB1 LMAN1 LHX6 LMO1 LMNB2 LIG3 LMBR1L LNX2 LMO4 LLGL2 LINS1 LIMD1 LIN37 LITAF LINGO1 LILRA1 LIF LHFPL2 LHX3 LIX1 LMF1 LILRA2 LILRA3 LIN7B LMCD1 LMNA LIN9 LIPK LMTK2 LILRB4 LMLN LMO7 LMAN1L LMBR1 LILRB5 LIPG LIX1L LIMS1
Column: 813067.f1.pdf-79-LGMN

Genes (68): LRFN4 LRRC42 LRRC31 LRP1 LPAR2 LPAR1 LRRC8B LRRC3 LPIN1 NRROS LRP12 LRRC45 LRP11 LOXL4 LRIG1 LPA LRCH2 LRFN2 LRP4 LRGUK LRG1 ADGRL1 LOXL3 LRRC41 LRP2 LRP8 LRIG2 LRRC4C ADGRL2 LRRC17 LRRC20 LRRC59 LRRC4 PIDD1 LRRC1 LPCAT2 LRRC57 LRP1B LRBA LPO LRRC38 LRP6 LPCAT4 LRRC39 LPCAT1 LRP5 LRRC37B LRIG3 LRRC25 DRC3 LRRC46 LRCH3 DNAAF11 LPAR3 LPP LRPAP1 LRRC40 LRIT1 LRPPRC LPXN LRRC55 LRRC19 LRP2BP LRRC28 LRRC49 LRAT DNAAF1 LRRC36
Column: 813067.f1.pdf-81-LOXL2

Genes (70): LTBP4 LSG1 LYPLA2 LSS NAA38 LTBP3 PLIN5 LRRTM1 LYPD3 LTB LTF LSM5 LY6H LY6K LY6G6C LYPD2 LYN LSM4 LRSAM1 LYPLA1 LY75 LSM6 LYPD6B LYST LRRK2 LYAR LY6G6F LRTM1 LYSMD2 LRRCC1 LY9 LTB4R2 LRRN3 LRRK1 LSM12 LSM10 LY6D LSAMP LYPD1 LY6E LYG1 LYL1 LRTOMT LST1 LSP1 LYPD4 LRRN2 LSM2 LTC4S LYNX1 LSM7 LUZP1 LUC7L2 LVRN LY96 LSM14A LRRFIP2 LYRM2 LRRIQ3 LTBR LRRFIP1 LYPD6 LSR LSM11 LYRM1 LTA4H LSM14B LTBP2 LRRN4CL LTA
Column: 813067.f1.pdf-82-LRRC8D

Genes (63): MAK MAGEC3 MAK16 MAGEC2 MAF1 MACF1 LZTS1 MAMLD1 MAFG MAGI2 MAGEA1 M6PR MAGEF1 MAN2A2 MAGED4B MAL MAMDC2 MAGEA4 MADD MAMDC4 MAGED1 MAGIX MAGT1 MACROD1 MAGEA12 MAF MAGEA10 MAN2B1 MAN1A1 MAGED2 MAN1A2 MAFK MAB21L1 MAD1L1 MAGEA9 MAGOH MALL MAN2A1 MAN2C1 MACROD2 LZIC MAD2L1 NAA35 MAN2B2 MAGI1 MALT1 MAGEB6 LZTFL1 MAD2L2 MAFF MAGEA3 MAEL LYZL4 MAG MAGEL2 MADCAM1 MAN1B1 MAFB PLIN3 MAGEC1 MAGEA6 MAGEA8 MAML3
Column: 813067.f1.pdf-83-LYZ

Genes (65): MAPK15 MAPK8IP2 MAP3K3 MAPK4 MAPK11 MAPKAPK5 MAP2 MAOA MAP4 MAPKAPK3 MAPK3 MAP3K6 MAPK7 MAP2K2 MANEA MAP4K4 MAP4K5 MAP3K4 MAP1S MAP6 MAP1A MAP4K2 MAP7D1 MAPK1IP1L MAP6D1 MAPKAPK2 MANBAL MAPKAP1 MAP7 MARCKS MAOB MAP2K1 METAP1D MAPK8 MAP3K7 MAP3K10 MAP3K14 MAPK10 MAPK1 MAP1LC3A MAP1B MAPK8IP1 TAB2 LAMTOR3 MAP9 MAP3K11 MAP3K2 TAB3 MAP3K12 MAP2K4 MAP2K7 MAPK13 MAP3K8 MAP4K3 MAP4K1 MAP3K9 MARCO MAP2K3 MAP2K6 TAB1 MAPT MAPK8IP3 MAP3K1 MAPRE2 MAPK12
Column: 813067.f1.pdf-84-MANBA

Genes (69): MCM3 MAST2 MAS1L MAT2A MCOLN3 MATK MCCC2 MDN1 MARVELD3 MCCC1 MBTPS2 MASP1 MEA1 MCHR1 ME2 MCOLN1 MBD3L1 MDH2 MAST4 MBD3 MCAM MATN4 MCTS1 MBD6 MCM8 MBOAT2 MCM5 MAS1 MCM7 MCHR2 MAT2B SAXO6 MCF2 MCM2 MCC MCPH1 MBIP MASP2 MDC1 MCRS1 MDGA2 MDM4 MBD5 MC5R MATR3 MBNL3 MC2R MCEE MB MCTP1 MATN3 MBD4 MARK4 MATN1 ME3 MATN2 MARVELD2 MCAT ME1 MBTD1 MARS2 MCF2L MCM10 MCM4 MBD2 MBP MAST1 MC1R MCM9
Column: 813067.f1.pdf-85-MARK2

Genes (68): MEIS1 METTL16 MFGE8 MED16 MFF METTL15 MFAP3L MFAP2 MED22 MFNG MEP1B MFN2 MESP1 MED27 MEN1 MED9 MED4 MEP1A MED13L MEF2C MEF2B MEOX1 MED17 MED30 MEMO1 MED10 MEI1 MED24 MFN1 MED26 MFSD1 MECR MEGF10 MESD MFAP5 METAP2 MEFV MEX3C METTL9 METAP1 METRN MEPCE MED23 MED14 MELTF MEF2D METRNL MEIS3 MFHAS1 TMT1A MED7 MEGF8 MEGF11 MEF2A MFAP1 TLNRD1 MED8 NTMT1 EEF1AKMT2 MFAP3 MED20 MEGF6 METTL8 MED15 MED28 METTL1 MFRP TMT1B
Column: 813067.f1.pdf-86-MECP2

Genes (41): OGA MIER1 MICAL1 MIA SLC67A2 MINPP1 SLC49A3 MIF4GD MIER2 MFSD6 MICALL2 MID1 MIOX MIS12 MFSD2A MIA2 MGLL MIB1 MIF MICB MGAT2 MIPEP MICAL2 MGST3 MGA MGAT4A MFSD8 MGAM MFSD6L MINK1 MIER3 MIP MGAT3 MGST2 MGAT1 MIB2 MGAT4B MIPOL1 MICALL1 MFSD11 RIOX2
Column: 813067.f1.pdf-87-MFSD10

Genes (69): MKKS HINFP MMAB MLLT1 MNX1 MMP10 MOCS2 MLLT6 MOG MMP7 MOB3B KMT2C MOB1B MNT MKRN3 MKS1 MLYCD AFDN MLPH MMADHC MLEC MLANA MMD MKRN2 MKNK2 MLXIP MND1 MLX MLH1 MME MOGAT3 MNS1 MLH3 KMT2A MOB1A MLLT10 MMP23B MMP26 MLF1 MON1A MOBP MMP16 MMP27 MLLT3 MRTFA MMEL1 MMP15 MN1 MOCS1 MLF2 KMT2E MKLN1 MNAT1 MMP2 MMP9 MMP12 MLLT11 MMP1 MOCS3 MMP14 MMRN2 MNDA MOCOS MMP17 MOAP1 MMRN1 MMGT1 MRTFB MLKL
Column: 813067.f1.pdf-88-MITD1

Genes (67): MRC1 MRPL33 MR1 MRPL40 MOSPD2 MORF4L2 MPP3 MRGPRX3 MRPL15 MRPL16 MPP7 MRPL23 MRO MREG MTARC2 MOV10L1 MORC2 MPHOSPH9 MPV17 MRPL19 MRPS12 MRPL43 MPZL2 MRPL38 MRPL49 MPDZ MRFAP1L1 MRPL20 MPP4 MRPL51 MRFAP1 MRPL45 MRPL41 MORN1 MRPL30 MPO MPPED1 MPST MPP1 MORN5 MOV10 MRPL34 MPZ MRPL12 MRPL37 MPHOSPH6 MRPL44 MRPL11 MRE11 MPDU1 MRAS MORF4L1 MRPL4 MPRIP MRC2 MPP2 MORN3 MRPL2 MRPL3 MRPL28 MRM1 MRPS10 MPND MRGPRF MPI MRGPRD MPZL1
Column: 813067.f1.pdf-89-MON1B

Genes (74): MS4A6A MRPS26 MTHFD1L MSLN MSH2 MTAP MS4A4A MSC MTERF2 MRPS5 MTA3 MSX1 MST1 MTBP MS4A8 MSRA MRPS35 MTCH1 MT1M MT3 MTMR8 MRS2 MRPS23 MSH3 MSR1 MTIF2 MSTN MSTO1 MT2A MTA2 MSN FAN1 MTMR10 MRPS25 MRPS24 MTDH MRPS30 MSL3 MTIF3 MRPS18A MTERF1 MRPS31 MSH5 MRPS7 MSI2 MSRB2 MRPS33 MTFR1 MTG1 MRPS2 MSX2 MS4A12 MS4A2 KGD4 MTA1 MRPS6 MT1A MTHFS MT1G MTCH2 MRPS18B MTMR1 MT4 MS4A14 MS4A3 MSH6 MS4A6E MRPS27 MTMR2 MS4A7 MT1F MRPS34 TESMIN MT1X
Column: 813067.f1.pdf-90-MRPS15

Genes (72): MXRA5 MVD MTNR1B MTNR1A MYH10 MYO1C MYH6 MUC13 MYCT1 MXD3 MYBPHL MYH14 MTO1 MUC2 CDHR5 MYO15A PWWP3B MUC4 MXRA8 CAVIN4 MYADM MTR MUC1 MYL10 MUC15 MTFP1 MYBPC2 MYEF2 MYD88 MTX1 MUC6 MYH11 MTSS1 MTPN MUC19 MYL11 MYO15B MTRF1L MYLIP MXI1 MXD4 MYL6B MYH3 MTRR MYBPH MUL1 MUTYH MYL2 MMUT MYH8 AP5M1 MX2 MYO18A MUCL1 MYCBP MVK MTX2 MUC16 MYL9 MYBPC3 MUS81 MYF5 MYLK3 MYH9 MYCBP2 MYL6 MYL4 MTRF1 MTTP MTUS1 MUC7 MYCBPAP
Column: 813067.f1.pdf-91-MTMR9

Genes (64): NANP MYOD1 MYO1F NARS1 CIAO3 MYO5A N4BP3 NAT10 NAA60 MYO1E NACC2 MYPN NARF NACA MYO7A MYOF NAT8 NAT14 MYO9A NAIF1 NAPA NAB2 MYO9B NAA50 MYO1G NAA30 EEF1AKMT1 MYO3B NAMPT NAB1 N4BP1 NAA16 NAPSA NAP1L5 NARS2 NAT1 NAPB NAP1L4 KAT6A NAP1L3 NAT2 KAT8 NAGLU NADK NAGPA NAT9 MYO5C NAA15 NAPRT NAAA N4BP2L2 MYRIP N4BP2L1 MYO6 MYOM2 HEMK2 MYO7B NAALADL1 NAPG ICE2 NAP1L2 NAP1L1 NAGK NAIP
Column: 813067.f1.pdf-92-MYO1D

Genes (71): NCAPH NDOR1 NDUFB2 ANKRD30BL NCR3 NDUFS3 NDFIP1 NDUFB3 NCALD NCK1 NDUFS4 NCR1 NDE1 NCLN NBPF4 NCOA1 NDUFA11 NBL1 NAV3 NDUFA7 NBPF3 NCOR2 NDUFA6 NDUFB11 MT-ND2 NCBP1 NDUFS2 NCK2 NCAPD2 NDUFB1 NCF1 NDUFA1 NCF2 NDUFB7 NBEA NDUFA2 NCOA7 NDUFA8 MT-ND6 NCOA3 NDUFB8 NDN NDRG4 NCOR1 NDST1 NDUFB9 COXFA4 NCOA6 NCKAP1 COXFA4L2 NCAPG2 NDRG1 NCAM2 NCKAP1L NCF4 NCOA5 NCAPG NDUFC2 NCAPH2 SPACA6 NDEL1 NCSTN KIZ NDUFB6 NDUFA13 NDUFA5 NCKIPSD NBR1 NAV2 NDUFS1 NDUFB4
Column: 813067.f1.pdf-93-NAV2

Genes (71): NECAP1 NECAB3 NES NFKB1 NEUROD1 NF2 NEUROG3 NDUFS8 NFKBIB NFE2L3 NETO1 NEK8 NELL2 BEX3 NFIB NFKBIZ NECAB1 NFKB2 NEO1 NEIL3 NFKBIL1 NET1 NEDD1 NFE2L2 NDUFS7 NEK9 NGRN NEIL2 NEK10 NFS1 NFATC2IP NEDD9 NFATC4 NFIA NEDD4 NFE2L1 NEURL1 NFAM1 SLC9B2 NFU1 NFAT5 NEFH NEDD4L NDUFV1 NGFR NFKBID NEK1 NFATC3 NFATC2 NFXL1 NEU2 NEUROG1 NEXN NEIL1 NEFM NF1 NEK4 NEUROD2 NEK3 NEDD8 NEK6 NFATC1 NEK11 TONSL NFIL3 NDUFS6 NEU3 NEU4 NSMF NFKBIE NFE2
Column: 813067.f1.pdf-94-NDUFS5

Genes (65): NLRP10 NKTR NKIRAS1 NKX3-1 NKX2-2 NID1 NKAIN2 NMI NICN1 NLRP1 NKX2-1 NMNAT3 NIT1 NMRAL1 NMNAT2 NMB NKX2-8 NLGN2 NMUR1 NINJ2 NLRP5 NHLRC2 NMBR NKRF NLK NKIRAS2 NKD1 NKX6-3 NKD2 NIPBL NKAIN1 NOB1 NHLRC3 NLRX1 SNU13 NLE1 NIPSNAP1 NLGN3 NIF3L1 NHLH1 NKX3-2 NMT2 NIN NLRP2 NNT NLRC4 NLRC3 NKX6-1 NID2 NME1 NME4 NLGN4Y NLGN1 NME6 PSME3IP1 NKG7 NMT1 NKAIN4 NLRC5 NME3 NHLH2 NME7 NME5 NNMT NIP7
Column: 813067.f1.pdf-95-NHEJ1

Genes (65): NOP56 NPAS1 NOLC1 NPHS2 NPC1L1 NPTX2 NOS3 NOXA1 NPR3 NOP16 NPSA NOS1 NOTCH3 NOMO1 NPC1 NOVA1 NODAL NPLOC4 NIPAL2 NPBWR2 NPAS2 NOTCH1 NPR1 NPTX1 GLYR1 NPY NOVA2 NPB NOC3L NPM3 NOC4L NPDC1 NPFF NOX1 NPHP3 NOTCH2 NOG NOP2 NOSTRIN NOSIP NPY5R NPC2 NOL3 NIPAL3 NONO NOP10 NPAS4 NOD1 NPEPPS NPL NOX3 NOL10 NPFFR1 NOL8 NPY1R NOL12 NOX4 NPNT NPAS3 NQO2 NPPA NPM2 NPBWR1 NOS1AP NPTXR
Column: 813067.f1.pdf-96-NOC2L

Genes (69): NSDHL NRAP NUDCD1 NRIP3 NUCB1 NUDT11 NT5DC3 NT5C1B NUBPL NR1I3 NRDC NUCB2 NRIP1 NSL1 NRIP2 NTRK1 NRTN NUDCD3 NTS NSUN5 NRM NRXN3 NT5C2 NUDT18 NRP2 NSFL1C NRP1 NR1H4 NSMCE2 NSMAF NRN1 NT5C NTNG1 NUDC NR2C2AP NR1I2 NTSR1 NRG2 NTNG2 NTN1 NUDT10 NUAK1 NTN3 NTRK2 NRG1 NTHL1 NT5DC2 NSMCE1 NUDT16 NRGN NR1H3 NUBP1 NR1H2 NRBF2 NT5C3B NTN4 NRAS NTSR2 HMGN5 NT5DC1 NTRK3 NRL NTAN1 NUBP2 NUDT12 NUB1 NRBP1 NTF3 NUDT1
Column: 813067.f1.pdf-97-NR0B1

Genes (74): NUP58 NUDT4 NUP43 NUP107 NUDT5 OCA2 NUP133 OASL OCIAD1 NUDT9 OLFM2 CIMAP1C OAZ3 OCIAD2 NUP50 NUP98 NUP62CL OLFML1 OAZ2 NXPH1 NXN NUS1 NXT2 NUP42 OMG NUP62 NABP1 OGFOD2 NXT1 NXF1 CIMAP1A OGFR NXPH3 NYX OGT NUP85 OAS1 NABP2 OAF NUP214 OLA1 ODF2 OPA1 OCRL OLFML3 OAZ1 OFD1 NUDT8 ODC1 OLFML2B OBP2A NUP160 OLFM4 OGN NUP153 OIT3 NUTF2 NUDT6 OIP5 OCEL1 NUPR1 OMA1 TENM4 OGDH NUFIP1 NUP35 NVL NUMB OCLN ODAM OLFM1 NUP93 OGFRL1 NUP54
Column: 813067.f1.pdf-98-NUDT19

Genes (76): OR4A15 OR11A1 OR2G3 OR10A4 OPRL1 OR13C8 OR1N2 OPN1SW OR1D4 OPALIN OR10Z1 OR2C3 OR3A1 OR2T4 OR10W1 OR1E1 OPRM1 OR11H6 OR11G2 OR1G1 OR1J1 OR4F6 OR2T10 OPHN1 OPTC OPN1MW OPRK1 OR1L6 OR4C3 OR10K1 OR1C1 OR2H1 OR14A16 OR1E2 OR2W1 OR3A3 OR2A14 OR2S2 OR4D2 OR10G2 OR14C36 OR10AD1 OR2C1 OR10G7 OPN4 OR4C6 OR4A47 OR2M7 OPN1LW OR10H2 OR1F1 OR4D1 OR11L1 OPN3 OR2T5 OPTN OR4C15 OR2T2 OR1A2 OR4D5 OR2L13 OR4K1 OR13G1 OR10J1 OR10J5 OR2Z1 OR2J2 OR4F15 OR4D6 OR2B11 OR2A1 OR10V1 OR3A2 OR2L3 OR10G8 OR12D2
Column: 813067.f1.pdf-99-OPA3

Genes (71): OR51E1 OR51T1 OR5D14 OR5B3 ORMDL1 OR8S1 OR52N5 OR5AU1 OR7E24 OR8G5 OR4S2 OR6Q1 ORM2 OR4M1 OR5W2 OR9Q1 OR6X1 OSBP ORAI1 OSBP2 ORC5 OR8B3 OR4S1 OR5L2 OR52N1 OR9G4 ORC4 ORC3 OS9 OR5V1 OR6B1 OR5H6 OR6S1 ORM1 OR5L1 OR5C1 OR51S1 ORMDL3 ORC1 OR5M10 OR8B8 OR9K2 OR5M9 OR6K2 OR6B2 OR6V1 OR5H2 OR8D1 OR8U1 OR7D4 OR6F1 OR51L1 OR4K17 OR5A1 OR51G2 OR4K2 OR52K2 OR6T1 OR7A17 OR52W1 OR7D2 OR7C2 ORMDL2 OR56B4 ORAI2 OR7A5 ORAI3 OR9I1 OR5J2 OR5F1 OR52E4
Column: 813067.f1.pdf-100-OR4K15

Genes (72): PABPC5 OSGEP OTUD4 OSTF1 P2RX2 OXGR1 OSTC P2RY2 PAFAH2 OTOR OTUD7A P2RX6 OXT OVCA2 OVOL1 PABPC3 PAK1IP1 PAK4 P2RX4 PABPN1 PAK2 OSTN P2RY14 OSBPL1A OSBPL8 PALLD PAK3 OSM PACSIN2 PADI4 PAIP1 OSCAR PAF1 OSBPL6 SLC51A OTUD3 PADI1 OTOP2 OXCT2 OSBPL9 OSGEPL1 P2RY6 PAFAH1B2 OXCT1 P2RX1 PACS1 OTOS PAAF1 OTUB1 PADI2 PAGE1 LPAR6 OVGP1 OVOL2 P4HA3 OXTR OTX1 OXSR1 PAK6 PAH OSBPL2 OSMR PALM2AKAP2 OVCH2 PADI3 P2RY4 OSR1 P4HB PABPC4 PALB2 OTUD7B OXA1L
Column: 813067.f1.pdf-101-OSBPL11

Genes (67): PARD6B PAX7 PARP3 PASK CDHR2 PARP11 PARD6G PBLD PCDH11Y PAX6 PCBP2 PAM PCDH8 TENT2 PCDH7 PCDH18 PARP12 PCBD1 PATZ1 PARN PAQR5 PAPSS2 PBX1 PBRM1 PARVG PAXIP1 PCDHB11 PARK7 PAPLN PARP16 PATL1 PARG PANK1 PAPSS1 PAN2 PCCB PAPOLG PCDH15 PCCA TENT4B PARP10 PAX5 PARS2 PANK4 PARP2 PRKN PAOX PARVB PANX2 PCDHB12 PARVA PANX3 PCDH1 PCDH20 PAQR4 PARP1 PARP9 PBOV1 PAPPA PCDH10 PCDH12 PAX3 PARP6 PCBP3 PARL PBXIP1 PAQR6
Column: 813067.f1.pdf-102-PALMD

Genes (68): CDK17 PDE7B PDE8B PCYT1A PCSK1 PDE12 PDCD6 PCF11 PDCD2 PDGFC PDAP1 PDE4A PCK1 PDCD1LG2 PDE1C PDE8A PDGFRL PDE11A PCSK2 PDIA4 PCDHB8 PDIA5 PCYT2 PCP4 PCNX2 PDGFA PDC PDGFRB PCSK9 PDIA2 PDCD4 PCK2 PCMTD2 PDE9A CDK18 PCYOX1L PCNX3 PDCD1 PDHA2 PCGF6 PDCD10 PDCD7 PDE4D PDE3A PCM1 PDHX PDE4DIP PDE3B CDK16 PDHA1 PDE2A PDE6A PDCD2L PCSK7 PCOLCE PDE4C PCDHGA8 PCDHB6 PDCD5 PDE6D PCSK5 PCDHB7 PCYOX1 PDHB PCSK6 PCOLCE2 PCSK1N PCGF3
Column: 813067.f1.pdf-103-PCDHB13

Genes (70): PFDN2 PER3 PEX11A GATB PGAP3 PDYN PDZD4 PEX11G PF4 PDLIM7 PEAR1 PELI1 PEX12 PDSS1 PDZK1IP1 PEPD PEA15 PFKM PDPN ECI2 PGAM1 PDK2 PGBD3 PDLIM2 PDZD8 PELI2 PEX3 PDXP PGAM5 PDIK1L PEF1 CDK14 PEBP4 PDPK1 CDK15 PDZK1 PEX7 PDXK PGBD2 PDSS2 PFKL PFKFB1 PER2 PGAM2 PFKP PFDN4 PDK4 PF4V1 PERP PEMT PFN1 PDZD2 PFKFB3 PEX10 PECAM1 PDK1 PFDN6 PELI3 PES1 PEX1 PEBP1 PDS5A PGAP1 NHERF4 PGBD1 PDLIM1 PEX16 PDZD7 PELP1 PDS5B
Column: 813067.f1.pdf-104-PDIA6

Genes (67): PHC1 PHKG1 PGM5 CPQ PHIP PHF2 PIGA PHACTR3 PHAX PHLDA3 PHLDB1 PHC2 PGRMC1 PI4KA PHF14 PHF13 PHRF1 PHF21A PHLDB2 PGM2 PHLDA1 PID1 PIAS2 PIAS3 PI4KB PGD PHC3 PHTF1 PHKA2 PHF8 PICK1 PIGC PHF11 PHF10 PGPEP1 PGC PHOSPHO2 PHGDH PICALM PGP PHB1 PHYHIP PHF20L1 JADE1 PHF3 PGBD5 PIAS4 PGGT1B PGK2 PGS1 PGLS PIBF1 PGF PIGG PHF5A PGK1 PHEX PHF12 PHF23 PIGH PIGL PIGB PGLYRP2 PHF7 PGLYRP3 PHF19 PI15
Column: 813067.f1.pdf-105-PGBD4

Genes (70): PLA2G2E PIGQ PKD2L1 PIK3R1 PIK3C3 PITPNA PITPNB PINK1 PIGN PLA2G15 PLA2G12A PIR PIN1 PITPNM2 PLA2G2F PKMYT1 PKD1 PIK3R2 PINX1 PKN1 PIN4 PKD1L2 PIGX PIK3IP1 PKNOX1 PIK3CB PITRM1 PIM1 PITPNM1 PKIB PIGT PKDREJ PIM2 PITX3 PKM PLA2G10 PITPNC1 PIGR PJA2 PIK3CD PIP4K2A PIK3CA PIGS PKHD1L1 PKP1 PITPNM3 PIP5K1C PIK3C2A PKIA PIK3C2B PIK3R4 IPCEF1 PILRB PIWIL4 PLA2G3 PKN3 PIP4K2C PIH1D2 PILRA PIP5K1A PLAAT3 PKD1L1 PIPOX PIGY PLA1A PITX1 PIGV PIP PKHD1 PKN2
Column: 813067.f1.pdf-106-PIGM

Genes (70): PLP1 PLXNA1 TINCR PLTP PLEKHH1 PLEKHA3 PLEKHG4B PLEC PLEKHG5 PLOD3 PLA2G4D PLAGL2 PLEKHA4 PLEKHB1 PLXNA3 PLSCR3 PLG PLXNA2 PLOD2 PLCB3 PLEKHB2 PLEKHF2 PLEKHO2 PLEKHN1 PLEKHG3 BLOC1S6 PLGLB1 PLEKHM1 PLCB2 PLIN1 PLSCR1 PLK1 PLS3 PLEKHA5 PLOD1 PLN PLCD4 PLXNA4 OOSP2 PLAG1 PLAC1 PLEKHF1 PLA2G6 PLD3 PLEKHA8 PLLP PLEKHO1 PLEKHA6 PLK3 PLCL2 PLEK2 PLAT PLAC8 PLA2G7 PLCG2 PLEK PLD4 PLS1 PLCD3 PLK2 PLSCR4 PLD1 PLVAP PLD5 PLCE1 PLXDC2 PLCG1 PLAUR PLCD1 PLRG1
Column: 813067.f1.pdf-107-PLA2G4A

Genes (69): PMPCB PLXNB3 PMPCA PNMA3 PODXL2 POF1B POLE4 POLI POFUT1 POLG2 PODN PNCK PNRC2 POFUT2 PML POLR1C PNMA2 PMM1 POLR1B POLR2C PNLIPRP3 POLR2F PMM2 POLE PMS1 POLE3 PNMA5 PNMT PNOC PNMA8A PNPLA2 PNKP PNMA6A POLD1 POLR1E PNLIP PNLIPRP2 PMP2 PNRC1 PLXND1 POGZ PNMA1 POLR1D POLR2E POLM POLDIP3 PMS2 POLDIP2 PNPLA7 PNPLA4 POLH POGK POLK POLG POLD4 POLR2J PMAIP1 PNN PNPLA8 PNPLA6 PMF1 POLR2A POLD2 POLR2D PNPLA3 PMP22 POLR2J2 POLA1 PMEPA1
Column: 813067.f1.pdf-108-PLXNB2

Genes (70): PPAN POLR2L PPME1 PPFIBP2 POMZP3 POLR3H PPIL2 PPP1R11 PPFIA1 PPP1R12B POMT2 PPCS PPCDC POLR3E PPARA POMT1 PPEF1 PPP1R15A PPP1R2C POP1 PPIB TENT4A PPM1G PPP1R14B POU2AF1 POLR3K PPP1R14A PPBP PPFIA2 PPIG PLPP1 PPP1R2 POMC POLR3D POLR3B PPFIBP1 POP4 PPP1R12C PPIF PPAN-P2RY11 POSTN POLRMT PLPP2 PPAT PLPP7 PPP1R1B PLPP5 PPIL4 PON3 PPP1CB PPEF2 POMP PPARGC1B PPP1R14C POR POP7 POT1 PPIL3 PPM1M POLR3F PPM1A PON2 PPP1R1C PPIL6 POTED PPA1 PPIE PPP1CA PPM1B PPARGC1A
Column: 813067.f1.pdf-109-POLR2K

Genes (69): PRDM5 PREP PPP1R8 PREX1 PRAC1 PPP4C PRAME PRDM11 PPT1 PPP1R3C PPP3CB PRC1 PPP2R5C PTPA PPP4R1 PPP2R3A PPP1R9B PPP2R2A PRF1 PPP2R2D HELZ2 PRAMEF8 PPP2R3B PPWD1 PPP2R5E PPP2R5D PPP3CA PPP5C PPP1R9A PRDM10 PRDM15 PRELID1 PPP2R1B PRH2 PRDM12 SLC66A2 PRICKLE1 PRDX3 PPP2R1A PRDM8 PPP2R5B PRIMA1 PRAM1 PRDM1 PPP4R2 PRDX4 PRDM4 PPP1R3F PPP2R3C PRIM2 PRDM2 PPP2R2C PRAG1 PPP2R5A PRDX5 PRKAA2 PPP4R4 PQBP1 PREPL PPP2R2B PRG2 PRKAB1 PRG4 PPP2CA PPY PRAMEF2 PRDX1 PRICKLE3 PRDM16
Column: 813067.f1.pdf-110-PPP1R3B

Genes (68): PRODH2 PRPF3 PROZ PRR13 PRKCZ PRM1 PRPH2 PRMT2 PROCA1 PRKCSH PROP1 PRPS1 PRKX PRPSAP2 PRPF6 PROK1 PRPF39 PRKCQ PRM2 PROS1 PRR4 PRKAR1B PROKR1 PRMT8 PRMT3 PRPS1L1 PRODH PRR14 PRPF8 PRKCD PRKAG3 PRKAR2B PRR12 PRPF38B PRKAR1A CAVIN3 PROC PRKCA PRP4K THAP12 PRKAG1 PRKCE PRMT5 PRKCH PRR15 PRKG1 PRKAR2A PRMT1 PRPF40A PROX1 PRKCB PROKR2 PRPF4 PRKRA PRPF31 PRKAG2 PROCR PROM1 PRKD2 PRR18 PRPS2 PRPH PRLH PRMT6 PRR11 PRKD3 PRKG2 PRNP
Column: 813067.f1.pdf-111-PRKACA

Paper: PMC3930188 (part 2 of 3)
